Paper: PMC9284474
Gene lists read by software from the paper's tables and supplementary files (Rummagene). Names were converted to human gene symbols, whatever the organism studied; row order is not kept.

Column: mcr-22-0027_supplementary_tables_1-3_supplementary_figures_1-8_suppsm1-8.docx-1-
Caption: Click here for additional data file
Genes (6): APOL6, FAHD1, SCG2, SCO2, UQCC2, YME1L1

Column: mcr-22-0027_supplementary_tables_1-3_supplementary_figures_1-8_suppsm1-8.docx-1-Core_gene_hit
Caption: Click here for additional data file
Genes (6): ALAD, ERCC5, PTPN18, SCG2, UQCC1, UQCC2

Column: mcr-22-0027_supplementary_tables_1-3_supplementary_figures_1-8_suppsm1-8.docx-1-2
Caption: Click here for additional data file
Genes (6): COX8A, L3MBTL3, LRPPRC, MRPL34, SLFN11, STX3
